Paper: PMC12790717 (part 1 of 2)
Gene lists read by software from the paper's tables and supplementary files (Rummagene). Names were converted to human gene symbols, whatever the organism studied; row order is not kept.

Column: mmc2.xlsx-R18_Total_Unfiltered-Gene; mmc2.xlsx-R18_Ab_-_No_Ab-Gene
Genes (332): ABI1, ABI2, ACLY, ACTBL2, ACTL6A, ACTN4, ACTR1A, ALB, ANOS1, ANP32A, AP2M1, AP2S1, ARID1A, ARPC3, ATP5F1A, ATP5F1B, ATP5F1C, ATP5MF, ATP5MG, ATP5PB, BANF1, BAZ1B, BCL7A, BCL7C, CALML5, CAND1, CANX, CAPZA1, CAPZA2, CAPZB, CCT3, CCT4, CCT5, CCT6A, CCT6B, CCT7, CCT8, CDC5L, CELF2, CENPV, CKAP4, CKAP5, CKB, CLTA, CLTC, COL8A1, COPS4, COX4I1, CRBN, CRMP1, CSNK2A1, CSNK2B, CYC1, CYFIP2, DCTN3, DCX, DDB1, DDOST, DDX17, DDX39B, DDX5, DDX6, DHX9, DKC1, DLAT, DLST, DPF2, DPY30, DPYSL2, DPYSL3, DPYSL4, DPYSL5, DYNC1H1, DYNC1I2, DYNC1LI1, DYNLL1, DYNLL2, DYNLT1, EEF1A2, EEF1B2, EEF1D, EEF1E1, EIF3D, EIF3I, ENY2, EWSR1, EZR, FBL, FHL1, FLNA, FLNB, FLNC, FN1, FUBP1, GAR1, GIPC1, GLYR1, GNAO1, GNB2, GSTP1, H1-10, H1-3, H2AC21, H2BC26, H3-7, H4C16, HBA2, HBB, HCFC1, HNRNPA0, HNRNPA3, HNRNPAB, HNRNPD, HNRNPDL, HNRNPK, HNRNPR, HNRNPU, HP1BP3, HPX, HSP90AA1, HSP90AB1, HSP90B1, HSPA5, HSPA8, HSPA9, HSPD1, IGF2BP2, ILF2, ILF3, IMMT, INA, ITIH4, KHDRBS1, KHSRP, KIF5C, KLC1, KRAS, KRT6A, KRT6B, LBR, LDHB, LMNB1, LMNB2, LRRC59, MAP1A, MAP1B, MAP1LC3A, MAP1S, MAPK1, MARCKS, MARK1, MARK2, MARK3, MATR3, MECP2, MEST, MRPL23, MT-CO2, MYH10, MYO5A, NAA50, NAP1L1, NCAM1, NDUFA9, NDUFS6, NEFM, NES, NEURL4, NHP2, NONO, NOP10, NOP56, NPM1, NSF, NUCLEOLIN, NUP54, NUP98, PABPC1, PABPC4, PAFAH1B2, PARP1, PCMT1, PDS5B, PHB2, PPARD, PPP1CB, PPP2R1A, PRKCSH, PRKDC, PRPF19, PSMA1, PSMA6, PSMA7, PSMB4, PSMC1, PSMC2, PSMC3, PSMC5, PSMD1, PSPC1, PTBP1, RAB10, RAB2A, RAB6B, RAB7A, RAC1, RAD23B, RAN, RARS1, RPL10, RPL10A, RPL11, RPL12, RPL13, RPL13A, RPL14, RPL17, RPL18, RPL19, RPL21, RPL23, RPL24, RPL27, RPL27A, RPL29, RPL3, RPL30, RPL31, RPL32, RPL35A, RPL36A, RPL36AL, RPL37A, RPL4, RPL5, RPL6, RPL7, RPL7A, RPLP0, RPLP1, RPLP2, RPS15, RPS15A, RPS16, RPS17, RPS18, RPS20, RPS23, RPS29, RPS3, RPS3A, RPS4X, RPS7, RPS9, RTN3, RTN4, RTRAF, RUVBL1, RUVBL2, S100A8, S100A9, SAP18, SCML2, SEPTIN11, SEPTIN2, SEPTIN3, SEPTIN5, SEPTIN7, SF3B4, SFPQ, SFXN1, SKP1, SLC25A3, SLC25A5, SLC25A6, SLK, SMARCA4, SMARCA5, SMARCB1, SMARCC1, SMARCC2, SMARCD1, SMARCE1, SMC1A, SMC3, SNRPC, SNRPD3, SNRPF, SNU13, SNX3, SPTAN1, SRP9, SRSF6, SRSF9, SS18L1, SSB, STRBP, SYNCRIP, TAGLN3, TCERG1, TCOF1, TCP1, TMEM35A, TOP1, TOP2B, TP53BP1, TPM4, TRA2B, TRAP1, TUBA1A, TUBA4B, TUBB, TUBB2A, TUBB2B, TUBB3, TUBB4A, TUBB4B, TUBB6, UBA1, UBTF, UQCRC2, VANGL2, VCP, VIM, XRCC5, XRCC6, YBX1, YWHAE, YWHAH, YWHAQ, YY1, ZYX

Column: mmc2.xlsx-R16_Total_Unfiltered-Gene
Genes (1132): A2ML1, AARS1, AARSD1, ABAT, ABCC1, ABCF1, ABI1, ABI2, ABL1, ACADVL, ACAT1, ACAT2, ACLY, ACOT7, ACTA1, ACTL6A, ACTN1, ACTN4, ACTR1A, ACTR1B, ADAR, ADD3, ADH5, ADK, ADNP, ADRM1, AGAP1, AGAP3, AGFG1, AGL, AGO2, AHCY, AHCYL1, AHNAK, AHSA1, AIDA, AIMP1, AKAP12, AKR1B1, AKR7A2, ALB, ALDH7A1, ALDOA, ALYREF, ANKMY2, ANP32A, ANP32B, ANP32E, ANXA2, AP2A1, AP2B1, AP2M1, AP2S1, AP3D1, APEH, APEX1, API5, APMAP, APRT, ARF4, ARFIP1, ARG1, ARHGDIA, ARID1A, ARID1B, ARID2, ARNT2, ARPC2, ARPC4, ARPC5, ASAH1, ATIC, ATL3, ATOX1, ATP1A1, ATP2A2, ATP5F1A, ATP5F1B, ATP5F1C, ATP5F1D, ATP5PD, ATP5PO, ATP6V1A, ATP6V1B2, ATXN10, AZGP1, BACC1, BACH2, BASP1, BAZ1B, BCAP31, BCKDHB, BCL7A, BCL7C, BDH2, BICD2, BLMH, BMI1, BPNT2, BRIX1, BRK1, BROX, BRSK2, BSCL2, BTBD17, BTF3L4, C11orf98, C12orf57, C1R, C4A, C9orf78, CAD, CALML5, CALR, CALU, CAND1, CANX, CAP1, CAPN1, CAPRIN1, CAPZA1, CAPZA2, CAPZB, CASK, CASP14, CASP3, CAT, CBX1, CBX3, CBX5, CBX8, CCAR1, CCAR2, CCT2, CCT3, CCT4, CCT5, CCT6A, CCT6B, CCT7, CCT8, CDC42, CDC5L, CDSN, CELF1, CENPV, CEP170, CETN2, CFL1, CHAMP1, CHCHD3, CHD2, CHD3, CHD4, CHLSN, CHMP2A, CHMP4B, CHTOP, CIRBP, CKAP4, CKB, CLASRP, CLTA, CLTB, CLTC, CMIP, CNOT1, CNP, COASY, COL1A2, COLGALT1, COPB2, COPG2, COPS3, COPS4, COPS8, CORO1A, CORO1B, CORO1C, CORO2B, COTL1, COX5B, CPA4, CPNE3, CPSF1, CPSF2, CPSF3, CPSF6, CPVL, CRABP1, CRABP2, CRBN, CRMP1, CS, CSDE1, CSNK2A1, CSNK2B, CSTA, CSTF1, CTNNB1, CTR9, CTSC, CTSD, CUL1, CUL4B, CYB5B, CYCS, CYFIP1, DACH1, DARS1, DAXX, DAZAP1, DBN1, DBT, DCAF8, DCD, DCTN1, DCTN2, DCX, DDB1, DDOST, DDRGK1, DDX1, DDX17, DDX18, DDX27, DDX39B, DDX42, DDX46, DDX5, DDX6, DECR1, DEK, DENR, DHX15, DHX36, DHX9, DKC1, DLD, DLK1, DLST, DMAC2L, DNAJA1, DNAJA2, DNAJB1, DNM2, DOCK7, DPF2, DPM1, DPY30, DPYSL2, DPYSL3, DPYSL4, DPYSL5, DR1, DRAP1, DSC1, DSC3, DSG1, DSP, DSTN, DTYMK, DYNC1H1, DYNC1I2, DYNC1LI1, DYNC1LI2, DYNLL1, DYNLL2, DYNLRB1, DYNLT1, ECH1, ECM1, EDC4, EEF1B2, EEF1D, EEF1E1, EEF1G, EEF2, EFHD2, EFTUD2, EIF2B1, EIF2B5, EIF2S1, EIF2S2, EIF3A, EIF3D, EIF3F, EIF3G, EIF3H, EIF3I, EIF3J, EIF3K, EIF4A1, EIF4A2, EIF4A3, EIF4H, EIF5, EIF5A, EIF5B, ELOB, ELOC, EML4, ENO1, ENO2, ENOPH1, EPB41, EPB41L5, EPRS1, ERAP1, ERH, ERP29, ESD, ETF1, EWSR1, EXOC2, EXOSC7, EZR, FABP5, FABP7, FAHD1, FASN, FAU, FBL, FBXO22, FEN1, FH, FHL1, FHL3, FIP1L1, FKBP10, FKBP3, FKBP4, FLG, FLG2, FLNA, FLNB, FLNC, FMR1, FN1, FSCN1, FSD1L, FUBP1, FUS, FXR1, FXR2, G3BP2, G6PD, GABPA, GANAB, GAPDH, GAR1, GCDH, GDI2, GDPD1, GFPT1, GGCT, GIPC1, GIPC2, GLUD1, GMPS, GNAI1, GNAI3, GNB1, GOLGA2, GOT2, GPD2, GPRIN1, GPX7, GRHPR, GRN, GSDMA, GSN, GSPT1, GSPT2, GSS, GSTM2, GSTP1, GTF2I, GTF3C3, GUK1, H1-0, H1-1, H1-10, H1-4, H1-5, H2AC21, H2BC26, H4C16, HACD3, HADH, HADHA, HADHB, HAL, HARS1, HAS1, HBD, HBS1L, HCFC1, HDAC2, HDGF, HDGFL2, HDGFL3, HDHD2, HDLBP, HINT1, HMGA1, HMGA2, HMGB1, HMGB2, HMGB3, HMGCL, HMGCS1, HMGN1, HMGN5, HNRNPA0, HNRNPA1, HNRNPA2B1, HNRNPA3, HNRNPC, HNRNPD, HNRNPDL, HNRNPF, HNRNPH1, HNRNPH2, HNRNPH3, HNRNPK, HNRNPL, HNRNPM, HNRNPR, HNRNPU, HNRNPUL1, HNRNPUL2, HP1BP3, HPX, HRG, HRNR, HSD17B10, HSD17B12, HSD17B4, HSD17B7, HSDL2, HSP90AA1, HSP90AB1, HSP90B1, HSPA13, HSPA4, HSPA5, HSPA8, HSPA9, HSPB1, HSPD1, HSPE1, HSPH1, HUWE1, HYOU1, IDH2, IDI1, IFT25, IGF2BP1, IGF2BP2, ILF2, ILF3, IMMT, INA, INTS14, INTS4, IPO5, IPO7, ISOC1, ITGB1, ITIH4, IVD, JUP, KARS1, KATNAL1, KATNB1, KATNIP, KBTBD11, KCTD1, KCTD15, KDM1A, KDM1B, KDM3B, KDM5C, KHDRBS1, KHSRP, KIF2A, KIF5B, KIF5C, KNOP1, KPLCE, KPNA3, KPNA4, KPNB1, KRT1, KRT10, KRT14, KRT16, KRT17, KRT2, KRT23, KRT5, KRT6A, KRT6B, KRT72, KRT77, KRT78, KRT80, KRT9, KYAT3, LAMP1, LAMP2, LAMTOR3, LANCL1, LBR, LCN1, LDHA, LDHB, LETM1, LGALS7B, LIN7C, LLGL1, LMNB1, LMNB2, LONP1, LORICRIN, LPP, LRRC47, LRRC59, LRWD1, LSM12, LSM14A, LSM2, LSM3, LSM8, LTA4H, LTF, LUC7L, LUC7L2, LUC7L3, LYAR, LYZ, MACROH2A1, MACROH2A2, MAD2L1, MAP1A, MAP1B, MAP1LC3A, MAP1S, MAP2, MAP2K1, MAP4, MAPK8IP3, MARCKS, MARCKSL1, MARK1, MARK2, MARK3, MAT2A, MATR3, MCM2, MCM4, MCM5, MCM7, MDH1, MDH2, ME1, MECP2, MEST, MIF, MMUT, MON2, MORC2, MORC4, MPDZ, MPI, MPST, MRE11, MRPL12, MRPL15, MRPL42, MRPL43, MRPL49, MRPL50, MRPS25, MSH2, MSH6, MSI1, MSN, MTHFD1, MTOR, MYH10, MYH9, MYL6, MYL6B, MYL9, MYO18A, MYO1B, MYO5A, MYO6, NAA15, NAA50, NACA, NAP1L1, NAP1L4, NARS2, NASP, NAT10, NBAS, NCAM1, NCCRP1, NCKAP1, NDRG3, NDUFA5, NDUFS1, NDUFS2, NDUFS3, NECTIN2, NES, NEURL4, NF1, NHP2, NIPSNAP1, NMT1, NOL10, NONO, NOP10, NOP56, NOP58, NOS1AP, NOTCH3, NOVA2, NPEPPS, NPM1, NQO2, NR2F1, NRXN1, NSDHL, NSF, NUBP1, NUCKS1, NUCLEOLIN, NUDT21, NUDT5, NUMA1, NUP107, NUP133, NUP155, NUP160, NUP210, NUP62, NUTF2, OGA, OLA1, ORC5, OTUB1, P4HB, PA2G4, PABPC1, PABPN1, PAFAH1B1, PAFAH1B3, PAICS, PAK1, PAK2, PALLD, PALM, PAPSS1, PARK7, PARN, PARP1, PBRM1, PCBP1, PCBP2, PCMT1, PCMTD1, PCYOX1, PDCD6, PDIA3, PDIA4, PDIA6, PFKL, PFKM, PFN1, PFN2, PGAM1, PGAM5, PGD, PGK1, PGM2L1, PGM3, PGRMC1, PHB1, PHB2, PHF2, PHF5A, PHF6, PHGDH, PIP, PIR, PKM, PKP1, PLCL1, PLD3, PLEC, PLG, PLOD3, PMPCA, POF1B, POFUT1, POLR2G, POR, POTEI, PPHLN1, PPIA, PPIB, PPIG, PPM1E, PPP1CA, PPP1CB, PPP2R1A, PPP3R1, PPWD1, PRDX1, PRDX2, PRDX3, PRDX6, PREB, PRKAR1A, PRKAR2A, PRKAR2B, PRKCSH, PRKDC, PRMT1, PRPF19, PRPF3, PRPF4, PRPF40A, PRPF8, PRPS1, PRPSAP1, PRXL2B, PSAT1, PSIP1, PSMA1, PSMA2, PSMA3, PSMA4, PSMA5, PSMA6, PSMA7, PSMB1, PSMB2, PSMB3, PSMB4, PSMB5, PSMB6, PSMB7, PSMC1, PSMC2, PSMC3, PSMC4, PSMC5, PSMC6, PSMD1, PSMD10, PSMD11, PSMD12, PSMD13, PSMD14, PSMD2, PSMD3, PSMD4, PSMD6, PSMD7, PSMD8, PSME3, PSPC1, PTBP1, PTBP2, PTGES3, PTMA, PTMS, PTPN23, PTPRF, PUF60, PWP1, PXN, QARS1, QDPR, RAB1A, RAB1B, RAB2A, RAB33B, RAB35, RAB6A, RAB7A, RAB8B, RABL6, RACK1, RAD23B, RAD50, RAI14, RALY, RAN, RBBP4, RBBP6, RBM17, RBM25, RBM28, RBM34, RBMX, RCC2, RCN1, RCN2, RDX, RECQL, REM2, REPS1, RHOA, RNASE7, RNF40, RNMT, RO60, ROCK2, RP2, RPA2, RPA3, RPL10A, RPL11, RPL12, RPL13, RPL14, RPL15, RPL17, RPL18, RPL18A, RPL19, RPL21, RPL22, RPL23, RPL23A, RPL24, RPL26, RPL27, RPL27A, RPL28, RPL29, RPL3, RPL30, RPL31, RPL32, RPL34, RPL35, RPL35A, RPL37A, RPL38, RPL4, RPL5, RPL6, RPL7, RPL7A, RPL8, RPLP0, RPLP1, RPLP2, RPN1, RPN2, RPS10, RPS11, RPS13, RPS14, RPS15A, RPS16, RPS17, RPS18, RPS19, RPS2, RPS20, RPS23, RPS24, RPS25, RPS26, RPS3, RPS3A, RPS4X, RPS6, RPS7, RPS8, RPS9, RPSA, RRAS2, RSBN1L, RTCB, RTN1, RTN4, RTRAF, RUVBL1, RUVBL2, S100A7, S100A8, S100A9, SAE1, SARNP, SARS1, SARS2, SART1, SBSN, SCCPDH, SCGB2A1, SCML2, SCRN1, SDHA, SDK2, SEC31A, SEC61A1, SEH1L, SELENOH, SEPTIN11, SEPTIN2, SEPTIN3, SEPTIN5, SEPTIN7, SEPTIN9, SERPINA12, SERPINB12, SERPINB3, SERPINB8, SERPINH1, SET, SF1, SF3A1, SF3A3, SF3B1, SF3B2, SF3B3, SF3B4, SF3B6, SFPQ, SHMT2, SIN3A, SIRAL1, SKP1, SLC25A3, SLC25A5, SLIRP, SMARCA4, SMARCA5, SMARCB1, SMARCC1, SMARCC2, SMARCD1, SMARCD3, SMARCE1, SMC3, SMCHD1, SMS, SMU1, SND1, SNRNP200, SNRNP40, SNRNP70, SNRPA, SNRPA1, SNRPB2, SNRPC, SNRPD1, SNRPD2, SNRPD3, SNRPE, SNRPF, SNU13, SNX5, SNX6, SOD1, SON, SP4, SPAG9, SPAST, SPTAN1, SPTBN1, SPTBN2, SPTLC1, SRP14, SRP72, SRP9, SRRM1, SRRT, SRSF3, SRSF4, SS18, SS18L1, SSB, SSBP1, SSR1, SSR4, SSRP1, ST13, STAG1, STAG2, STAM, STIP1, STMN1, STOML2, STRAP, STRBP, STXBP3, SUB1, SUN2, SUPT16H, SURF4, SYNCRIP, SYNE2, SYPL1, SYT1, TAF15, TALDO1, TANC2, TARDBP, TARS3, TASOR, TASOR2, TBCD, TCOF1, TCP1, TFAM, TFG, TGM1, TGM3, THOC2, THOC5, THRAP3, THYN1, TIPRL, TJP1, TKT, TLE3, TLN1, TMED10, TMED2, TMED7, TMED9, TMEM263, TMOD3, TMPO, TNPO3, TOLLIP, TOMM22, TOP1, TOP2B, TP53BP1, TPI1, TPM1, TPM3, TPM4, TPP2, TPT1, TRA2B, TRAP1, TRIM21, TRIM28, TSLIG3B, TUBA1A, TUBA4A, TUBA4B, TUBB, TUBB2A, TUBB2B, TUBB3, TUBB4B, TUFM, TXN, TXN2, TXNL1, TXNRD1, U2AF2, U2SURP, UBA1, UBA6, UBE2I, UBE2K, UBE2L3, UBLCP1, UBQLN2, UBTF, UCHL1, UGGT1, UGP2, UMPS, UPF1, UQCRFS1, USO1, USP11, USP14, VAC14, VANGL2, VARS1, VAT1, VCP, VDAC1, VDAC2, VDAC3, VIM, VPS8, WASF3, WDFY1, WDR1, WDR12, WDR18, WDR47, WDR5, WIPF2, WLS, XPNPEP1, XPO1, XPOT, XRCC5, XRCC6, YBX1, YEATS4, YKT6, YWHAE, YWHAG, YWHAQ, YWHAZ, YY1, ZBTB14, ZFR, ZNF207, ZNF449, ZNF609, ZYX

Column: mmc2.xlsx-R16_Ab_-_No_Ab-Gene
Genes (348): ABI1, ABI2, ACTL6A, ADNP, AGL, AHCYL1, AIMP1, ALYREF, ANP32A, ANP32B, AP2B1, ARID1A, ARID1B, ARID2, ATP5F1C, ATP5PD, ATP5PO, ATP6V1A, BACC1, BACH2, BAZ1B, BCL7A, BCL7C, BRK1, BSCL2, BTF3L4, C11orf98, C12orf57, C1R, C4A, C9orf78, CALU, CAPRIN1, CBX1, CBX3, CDC5L, CDSN, CETN2, CFL1, CHD2, CHD4, CHLSN, CHMP4B, CHTOP, CPNE3, CSNK2A1, CSNK2B, CTSC, CUL1, CYB5B, CYCS, DACH1, DAXX, DCD, DDB1, DDX46, DEK, DENR, DNAJB1, DPF2, DPM1, DPY30, DR1, DRAP1, DSC1, DSC3, DSG1, DSP, DYNLL1, DYNLL2, DYNLRB1, DYNLT1, EEF1E1, EFHD2, EFTUD2, EIF2S2, EIF3H, EPB41L5, ERH, EWSR1, EZR, FABP5, FAU, FBL, FKBP3, FUBP1, FUS, GAR1, GDI2, GIPC2, GPRIN1, GSTM2, H1-0, H1-1, H1-10, H1-4, H1-5, H2AC21, H2BC26, H4C16, HADHA, HADHB, HBD, HDAC2, HDGF, HDGFL3, HMGA1, HMGA2, HMGB1, HMGB2, HMGB3, HMGN1, HNRNPC, HNRNPD, HNRNPDL, HNRNPL, HNRNPM, HNRNPR, HNRNPUL2, HP1BP3, HPX, HRG, HRNR, HSPA5, HSPB1, HSPE1, IGF2BP1, JUP, KATNAL1, KATNB1, KATNIP, KCTD1, KCTD15, KDM1B, KDM5C, KHDRBS1, KNOP1, KPNA3, KPNA4, KRT14, KRT16, KRT6B, KRT9, LBR, LCN1, LLGL1, LPP, LRRC59, LSM14A, LSM2, LTF, LYAR, LYZ, MACROH2A1, MACROH2A2, MAP1LC3A, MARCKSL1, MARK1, MATR3, MCM7, MECP2, MIF, MORC2, MORC4, MRPL12, MSN, NACA, NAT10, NCKAP1, NDUFS3, NF1, NHP2, NONO, NOP10, NOP56, NOP58, NOS1AP, NOVA2, NPM1, NUCKS1, NUCLEOLIN, NUP160, PABPC1, PARP1, PCBP1, PCBP2, PDIA6, PGAM5, PHF2, PHF6, PIP, PKP1, PLG, POF1B, PPHLN1, PPIA, PPIB, PPIG, PRDX1, PRDX2, PRKDC, PRPF3, PRPF8, PSMB4, PSMD14, PSMD4, PSPC1, PTBP2, PTMA, PTMS, QARS1, RAB1B, RAB7A, RABL6, RAD23B, RALY, RBBP4, RBM25, RBMX, RCN2, RPA3, RPL10A, RPL11, RPL12, RPL13, RPL14, RPL17, RPL18, RPL19, RPL21, RPL22, RPL23, RPL23A, RPL24, RPL26, RPL27, RPL27A, RPL29, RPL30, RPL31, RPL32, RPL34, RPL35, RPL35A, RPL38, RPL4, RPL5, RPL6, RPL7, RPL7A, RPLP0, RPLP1, RPLP2, RPS10, RPS11, RPS13, RPS14, RPS15A, RPS16, RPS17, RPS18, RPS19, RPS2, RPS20, RPS23, RPS24, RPS25, RPS26, RPS3, RPS3A, RPS4X, RPS6, RPS7, RPS8, RPS9, RSBN1L, SARNP, SBSN, SCGB2A1, SELENOH, SERPINH1, SF1, SF3B2, SFPQ, SLIRP, SMARCA4, SMARCA5, SMARCB1, SMARCC1, SMARCC2, SMARCD1, SMARCD3, SMARCE1, SNRNP40, SNRNP70, SNRPA1, SNRPD2, SNRPD3, SNRPE, SNU13, SON, SRP14, SRP72, SRP9, SRRM1, SRSF3, SS18, SS18L1, SSR4, SSRP1, STOML2, STRBP, SUB1, TAF15, TANC2, TASOR, TASOR2, TCOF1, TFAM, THRAP3, TJP1, TMPO, TOP1, TP53BP1, TRA2B, TRIM21, TUBA1A, TUBA4A, TUBA4B, TUBB, TUBB2A, TUBB2B, TUBB3, TUBB4B, U2AF2, UBA6, UBLCP1, UBTF, VANGL2, WDR5, WIPF2, XRCC5, YBX1, YEATS4, ZFR, ZNF207, ZNF449, ZNF609

Column: mmc2.xlsx-R15_Total_Unfiltered-Gene
Genes (1430): A2M, AARS1, AARS2, AARSD1, ABAT, ABCB7, ABCC1, ABCE1, ABCF1, ABHD10, ABI1, ABI2, ABL1, ACADM, ACADVL, ACAT1, ACAT2, ACLY, ACO1, ACOT13, ACOT7, ACOX1, ACSS2, ACTA1, ACTL6A, ACTN1, ACTN4, ACTR1A, ACTR1B, ACTR2, ADAR, ADD3, ADH5, ADISSP, ADK, ADNP, ADRM1, ADSL, AGAP1, AGAP3, AGFG1, AGL, AGO2, AGPS, AHCTF1, AHCY, AHCYL1, AHSA1, AIDA, AIF1L, AIMP1, AKAP12, AKR1B1, AKR7A2, ALB, ALDH18A1, ALDH5A1, ALDH7A1, ALDOA, ALG2, ALYREF, ANKFY1, ANKMY2, ANO10, ANP32A, ANP32B, ANP32E, ANXA2, ANXA5, AP1B1, AP1G1, AP2A1, AP2B1, AP2M1, AP2S1, AP3D1, AP3M1, APEH, APEX1, API5, APMAP, APRT, ARF4, ARFIP1, ARG1, ARHGAP35, ARHGDIA, ARID1A, ARID1B, ARID2, ARNT2, ARPC1A, ARPC2, ARPC4, ARPC5, AS3MT, ASAH1, ASCC3, ASMTL, ATIC, ATL1, ATL3, ATM, ATOX1, ATP1A1, ATP2A2, ATP5F1A, ATP5F1B, ATP5F1C, ATP5F1D, ATP5ME, ATP5PD, ATP5PO, ATP6V1A, ATP6V1B2, ATXN10, AZGP1, BACC1, BACH2, BANF1, BASP1, BAZ1B, BCAP31, BCKDHB, BCL7A, BCL7C, BDH2, BICD2, BLMH, BMI1, BOD1L1, BPNT2, BRIX1, BRK1, BROX, BRSK2, BSCL2, BTAF1, BTBD17, BTF3L4, C11orf98, C12orf57, C1R, C4A, C9orf78, CAD, CALML5, CALR, CALU, CAND1, CANX, CAP1, CAP2, CAPN1, CAPRIN1, CAPZA1, CAPZA2, CAPZB, CARM1, CASK, CASP14, CASP3, CASP6, CAT, CBX1, CBX2, CBX3, CBX5, CBX8, CCAR1, CCAR2, CCDC134, CCDC47, CCDC6, CCNK, CCT2, CCT3, CCT4, CCT5, CCT6A, CCT6B, CCT7, CCT8, CDC42, CDC42BPB, CDC5L, CDSN, CELF1, CEMIP2, CENPV, CEP170, CETN2, CFL1, CHAMP1, CHCHD3, CHD2, CHD3, CHD4, CHLSN, CHMP2A, CHMP4B, CHORDC1, CHTOP, CIRBP, CISD2, CKAP4, CKAP5, CKB, CLASP2, CLASRP, CLPB, CLPTM1L, CLTA, CLTB, CLTC, CMIP, CMTR1, CNDP2, CNN3, CNOT1, CNP, COASY, COL1A2, COL6A1, COLGALT1, COPB1, COPB2, COPG1, COPG2, COPS3, COPS4, COPS8, CORO1A, CORO1B, CORO1C, CORO2B, CORO7, COTL1, COX5B, CPA4, CPNE3, CPSF1, CPSF2, CPSF3, CPSF6, CPSF7, CPT1C, CRABP1, CRABP2, CRBN, CRMP1, CROCC, CRTAP, CRYZL1, CS, CSDE1, CSE1L, CSNK2A1, CSNK2B, CSTA, CSTB, CSTF1, CTCF, CTNNB1, CTPS1, CTR9, CTSC, CTSD, CUL1, CUL3, CUL4B, CUL5, CYB5B, CYCS, CYFIP1, CYFIP2, DACH1, DAG1, DARS1, DAXX, DAZAP1, DBN1, DBT, DCAF8, DCD, DCTN1, DCTN2, DCTN3, DCTN4, DCX, DDB1, DDOST, DDRGK1, DDX1, DDX17, DDX18, DDX27, DDX39A, DDX39B, DDX3X, DDX42, DDX46, DDX47, DDX5, DDX6, DEAF1, DECR1, DEK, DENND1A, DENR, DHRS7, DHTKD1, DHX15, DHX16, DHX36, DHX57, DHX9, DIP2B, DKC1, DLD, DLK1, DLST, DMAC2L, DNAJA1, DNAJA2, DNAJB1, DNAJB11, DNM2, DOCK7, DPF2, DPM1, DPY30, DPYSL2, DPYSL3, DPYSL4, DPYSL5, DR1, DRAP1, DSC1, DSC3, DSG1, DSP, DSTN, DTD1, DTYMK, DYNC1H1, DYNC1I2, DYNC1LI1, DYNC1LI2, DYNLL1, DYNLL2, DYNLRB1, DYNLT1, EBNA1BP2, ECH1, ECHS1, EDC4, EED, EEF1B2, EEF1D, EEF1E1, EEF1G, EEF2, EFHD2, EFTUD2, EIF1, EIF1B, EIF2B1, EIF2B3, EIF2B5, EIF2S1, EIF2S2, EIF3A, EIF3D, EIF3F, EIF3G, EIF3H, EIF3I, EIF3J, EIF3K, EIF3L, EIF4A1, EIF4A2, EIF4A3, EIF4H, EIF5, EIF5A, EIF5B, ELAVL1, ELOB, ELOC, EMC10, EML4, ENO1, ENO2, ENOPH1, EPB41, EPB41L5, EPHA4, EPM2AIP1, EPPK1, EPRS1, ERAP1, ERH, ERP29, ESD, ETF1, ETFA, EWSR1, EXOC2, EXOC6B, EXOSC10, EXOSC7, EZR, FABP5, FABP7, FAHD1, FAM234A, FAM50A, FARSB, FASN, FAU, FBL, FBXO22, FDFT1, FEN1, FERMT2, FGFBP3, FH, FHL1, FHL3, FIP1L1, FKBP10, FKBP2, FKBP3, FKBP4, FLG2, FLNA, FLNB, FLNC, FMR1, FN1, FNDC3A, FOXK1, FSCN1, FSD1L, FUBP1, FUS, FXR1, FXR2, G3BP2, G6PD, GAA, GABPA, GANAB, GAPDH, GAR1, GART, GBF1, GCDH, GDI1, GDI2, GDPD1, GEMIN5, GFPT1, GGCT, GGH, GIPC1, GIPC2, GKAP1, GLUD1, GMPS, GNAI1, GNAI3, GNB1, GNPDA1, GOLGA2, GOT2, GPD2, GPRIN1, GPX7, GRHPR, GRN, GSDMA, GSN, GSPT1, GSPT2, GSS, GSTM2, GSTM3, GSTP1, GTF2F2, GTF2I, GTF3C3, GUK1, H1-0, H1-1, H1-10, H1-4, H1-5, H2AC21, H2BC26, H4C16, HACD3, HACL2, HADH, HADHA, HADHB, HAL, HARS1, HAS1, HBD, HBS1L, HCFC1, HDAC2, HDAC6, HDGF, HDGFL2, HDGFL3, HDHD2, HDLBP, HEATR1, HINT1, HINT2, HK1, HMBS, HMGA1, HMGA2, HMGB1, HMGB2, HMGB3, HMGCL, HMGCS1, HMGN1, HMGN5, HNRNPA0, HNRNPA1, HNRNPA2B1, HNRNPA3, HNRNPAB, HNRNPC, HNRNPD, HNRNPDL, HNRNPF, HNRNPH1, HNRNPH2, HNRNPH3, HNRNPK, HNRNPL, HNRNPM, HNRNPR, HNRNPU, HNRNPUL1, HNRNPUL2, HP1BP3, HPX, HRG, HRNR, HSD17B10, HSD17B12, HSD17B4, HSD17B7, HSDL1, HSDL2, HSP90AA1, HSP90AB1, HSP90B1, HSPA13, HSPA4, HSPA5, HSPA8, HSPA9, HSPB1, HSPD1, HSPE1, HSPH1, HUWE1, HYOU1, IARS1, IDH1, IDH2, IDI1, IFT25, IFT27, IGF2BP1, IGF2BP2, ILF2, ILF3, IMMT, INA, INTS14, INTS4, IPO5, IPO7, ISOC1, ISYNA1, ITGAV, ITGB1, ITIH4, IVD, JAM2, JCHAIN, JUP, KARS1, KATNAL1, KATNB1, KATNIP, KBTBD11, KCTD1, KCTD15, KDELR3, KDM1A, KDM1B, KDM3B, KDM5C, KHDRBS1, KHSRP, KIF1B, KIF21A, KIF2A, KIF3A, KIF3B, KIF5B, KIF5C, KNOP1, KPLCE, KPNA3, KPNA4, KPNB1, KRT1, KRT10, KRT14, KRT16, KRT17, KRT2, KRT23, KRT5, KRT6A, KRT6B, KRT72, KRT77, KRT78, KRT80, KRT9, KYAT3, LAMP2, LAMTOR2, LAMTOR3, LAMTOR4, LANCL1, LAS1L, LBR, LCN1, LDAH, LDHA, LDHB, LETM1, LGALS7B, LIG3, LIN7C, LLGL1, LMAN1, LMNB1, LMNB2, LONP1, LPP, LRRC47, LRRC4B, LRRC59, LRWD1, LSM1, LSM12, LSM14A, LSM2, LSM3, LSM8, LTA4H, LTF, LUC7L, LUC7L2, LUC7L3, LYAR, LYZ, MACROH2A1, MACROH2A2, MAD2L1, MAGED2, MAP1A, MAP1B, MAP1LC3A, MAP1S, MAP2, MAP2K1, MAP4, MAPK8IP3, MAPRE1, MARCKS, MARCKSL1, MARK1, MARK2, MARK3, MAT2A, MATR3, MCM2, MCM3, MCM4, MCM5, MCM6, MCM7, MCTS1, MDC1, MDH1, MDH2, ME2, MECP2, MED11, MEST, METTL16, MICOS13, MIF, MMUT, MOGS, MON2, MORC2, MORC4, MPDZ, MPI, MPST, MRE11, MRPL12, MRPL15, MRPL43, MRPL49, MRPL50, MRPS25, MSH2, MSH6, MSI1, MSI2, MSN, MTA3, MTHFD1, MTIF2, MTOR, MTPN, MTREX, MUCL1, MYBBP1A, MYG1, MYH10, MYH9, MYL6, MYL6B, MYL9, MYO1B, MYO5A, MYO6, NAA15, NAA50, NACA, NAMPT, NANS, NAP1L1, NAP1L4, NARS2, NASP, NAT10, NBAS, NCAM1, NCBP1, NCKAP1, NDRG3, NDUFA2, NDUFA5, NDUFS1, NDUFS2, NDUFS3, NDUFV2, NDUFV3, NECTIN2, NEDD1, NELFCD, NES, NEURL4, NF1, NFKBIB, NHP2, NIPSNAP1, NLN, NMT1, NNT, NOL10, NONO, NOP10, NOP56, NOP58, NOS1AP, NOTCH3, NOVA2, NPEPPS, NPM1, NQO2, NSD2, NSDHL, NSF, NUBP1, NUCKS1, NUCLEOLIN, NUDC, NUDCD3, NUDT21, NUDT5, NUMA1, NUP107, NUP133, NUP153, NUP155, NUP160, NUP205, NUP210, NUP54, NUP62, NUTF2, OGA, OLA1, ORC5, OTUB1, OTUD7B, OXCT1, P4HB, PA2G4, PABPC1, PABPN1, PAFAH1B1, PAFAH1B3, PAICS, PAK1, PAK2, PAK3, PALD1, PALLD, PALM, PAPSS1, PARK7, PARN, PARP1, PARP2, PBRM1, PCBD2, PCBP1, PCBP2, PCCB, PCMT1, PCMTD1, PCYOX1, PDCD6, PDCD6IP, PDHB, PDIA3, PDIA4, PDIA6, PEA15, PEBP1, PEPD, PFAS, PFDN2, PFDN4, PFKL, PFKM, PFN1, PFN2, PGAM1, PGAM5, PGD, PGK1, PGM1, PGM2, PGM2L1, PGM3, PGRMC1, PHB1, PHB2, PHF10, PHF2, PHF5A, PHF6, PHGDH, PIH1D1, PIP, PIR, PKM, PKP1, PLBD2, PLCL1, PLD3, PLEC, PLG, PLOD3, PLRG1, PLXDC2, PMPCA, PMPCB, POF1B, POFUT1, POGZ, POLB, POLR2E, POLR2G, POR, POTEI, PPHLN1, PPIA, PPIB, PPIG, PPIP5K2, PPM1E, PPP1CA, PPP1CB, PPP1R12A, PPP2R1A, PPP3R1, PPWD1, PRDX1, PRDX2, PRDX3, PRDX5, PRDX6, PREB, PRH2, PRKACG, PRKAR1A, PRKAR2A, PRKAR2B, PRKCSH, PRKDC, PRMT1, PRPF19, PRPF3, PRPF4, PRPF40A, PRPF8, PRPS1, PRPSAP1, PRRC1, PRXL2B, PSAT1, PSIP1, PSMA1, PSMA2, PSMA3, PSMA4, PSMA5, PSMA6, PSMA7, PSMB1, PSMB2, PSMB3, PSMB4, PSMB5, PSMB6, PSMB7, PSMC1, PSMC2, PSMC3, PSMC4, PSMC5, PSMC6, PSMD1, PSMD10, PSMD11, PSMD12, PSMD14, PSMD2, PSMD3, PSMD4, PSMD6, PSMD7, PSMD8, PSME1, PSME3, PSPC1, PTBP1, PTBP2, PTGES3, PTMA, PTMS, PTPA, PTPN23, PTPRF, PTPRS, PUF60, PWP1, PXN, PYCR1, PYCR2, PYGB, QARS1, QDPR, QKI, RAB10, RAB13, RAB1A, RAB1B, RAB2A, RAB33B, RAB35, RAB5A, RAB5B, RAB5C, RAB6A, RAB6B, RAB7A, RAB8B, RABGAP1, RABL6, RACK1, RAD23B, RAD50, RAI14, RALY, RAN, RANBP2, RARS1, RBBP4, RBBP5, RBBP6, RBBP9, RBM12B, RBM14, RBM15, RBM15B, RBM17, RBM25, RBM28, RBM34, RBM39, RBMX, RCC1, RCC2, RCN1, RCN2, RDX, RECQL, REM2, REPS1, RFC4, RFC5, RHOA, RNF40, RNMT, RO60, ROCK2, RP2, RPA1, RPA2, RPA3, RPE, RPL10A, RPL11, RPL12, RPL13, RPL14, RPL15, RPL17, RPL18, RPL18A, RPL19, RPL21, RPL22, RPL23, RPL23A, RPL24, RPL26, RPL27, RPL27A, RPL28, RPL29, RPL3, RPL30, RPL31, RPL32, RPL34, RPL35, RPL35A, RPL37A, RPL38, RPL4, RPL5, RPL6, RPL7, RPL7A, RPL8, RPLP0, RPLP1, RPLP2, RPN1, RPN2, RPS10, RPS11, RPS13, RPS14, RPS15A, RPS16, RPS17, RPS18, RPS19, RPS2, RPS20, RPS21, RPS23, RPS24, RPS25, RPS26, RPS28, RPS3, RPS3A, RPS4X, RPS5, RPS6, RPS7, RPS8, RPS9, RPSA, RRAS2, RSBN1L, RTCB, RTN1, RTN4, RTRAF, RUVBL1, RUVBL2, RYBP, S100A7, S100A8, S100A9, SAE1, SAFB, SAP130, SAP18, SARNP, SARS1, SARS2, SART1, SART3, SBSN, SCARB2, SCCPDH, SCD, SCGB2A1, SCML2, SCP2, SCRN1, SDF2L1, SDHA, SDK2, SEC23B, SEC31A, SEC61A1, SEH1L, SELENBP1, SELENOH, SEPTIN11, SEPTIN2, SEPTIN3, SEPTIN5, SEPTIN6, SEPTIN7, SEPTIN9, SERPINA12, SERPINB12, SERPINB3, SERPINH1, SET, SF1, SF3A1, SF3A3, SF3B1, SF3B2, SF3B3, SF3B4, SF3B6, SFPQ, SH3BGRL2, SH3PXD2B, SHMT2, SIN3A, SIRAL1, SIRT5, SKP1, SLC25A3, SLC25A4, SLC25A5, SLIRP, SLTM, SMARCA4, SMARCA5, SMARCB1, SMARCC1, SMARCC2, SMARCD1, SMARCD3, SMARCE1, SMC1A, SMC3, SMCHD1, SMS, SMU1, SNCA, SND1, SNRNP200, SNRNP40, SNRNP70, SNRPA, SNRPA1, SNRPB2, SNRPC, SNRPD1, SNRPD2, SNRPD3, SNRPE, SNRPF, SNU13, SNX18, SNX5, SNX6, SOD1, SON, SORBS2, SORD, SOX5, SP1, SP4, SPAG9, SPAST, SPTAN1, SPTBN1, SPTBN2, SPTLC1, SRBD1, SRP14, SRP54, SRP68, SRP72, SRP9, SRRM1, SRRT, SRSF3, SRSF4, SS18, SS18L1, SSB, SSBP1, SSBP3, SSR4, SSRP1, ST13, STAG1, STAG2, STAM, STIP1, STK38, STMN1, STOML2, STRAP, STRBP, STRN4, STXBP1, STXBP3, SUB1, SUDS3, SUN2, SUPT16H, SURF4, SYNCRIP, SYNE2, SYPL1, SYT1, TAF15, TAF1L, TALDO1, TANC2, TARDBP, TARS3, TASOR, TASOR2, TBCD, TCERG1, TCOF1, TCP1, TERF2, TERF2IP, TFAM, TFG, TGM1, TGM3, THOC5, THOC6, THRAP3, THYN1, TIPRL, TJP1, TKT, TLE3, TLN1, TMED10, TMED2, TMED7, TMED9, TMEM263, TMOD3, TMPO, TMX3, TNPO1, TNPO3, TOLLIP, TOMM22, TOP1, TOP2B, TP53BP1, TPI1, TPM1, TPM3, TPM4, TPP2, TPR, TPT1, TRA2B, TRAP1, TRIM21, TRIM28, TRIM67, TRIOBP, TSLIG3B, TTC33, TUBA1A, TUBA4A, TUBA4B, TUBB, TUBB2A, TUBB2B, TUBB3, TUBB4B, TUBB6, TUFM, TXN, TXN2, TXNDC17, TXNL1, TXNL4A, TXNRD1, U2AF2, U2SURP, UBA1, UBA2, UBA6, UBE2I, UBE2K, UBE2L3, UBLCP1, UBQLN1, UBQLN2, UBTF, UCHL1, UCHL3, UFL1, UGGT1, UGP2, UMPS, UPF1, UQCRFS1, USO1, USP11, USP14, USP24, USP5, USP8, USP9X, VAC14, VANGL2, VARS1, VAT1, VCL, VCP, VDAC1, VDAC2, VDAC3, VIM, VPS13C, VPS16, VPS26B, VPS26C, VPS8, WBP2, WDFY1, WDR1, WDR12, WDR18, WDR44, WDR47, WDR5, WIPF2, WLS, XPNPEP1, XPO1, XPO7, XPOT, XRCC5, XRCC6, XRN2, XXYLT1, YAF2, YBX1, YEATS4, YWHAE, YWHAG, YWHAQ, YWHAZ, YY1, ZBTB14, ZFR, ZFYVE1, ZMYM2, ZMYM4, ZMYND11, ZNF207, ZNF280C, ZNF326, ZNF449, ZNF609, ZYX
